Paper: PMC7567075
Gene lists read by software from the paper's tables and supplementary files (Rummagene). Names were converted to human gene symbols, whatever the organism studied; row order is not kept.

Column: 41598_2020_74530_MOESM2_ESM.xlsx-Supplementary_Talbe_1-Unnamed_3
Caption: and found a five-nucleotide deletion shared by seven PDOs (Fig. 2 and Supplementary Table **S1**)  Supplementary file 2
Genes (12): APC, BRAF, ELF3, FBXW7, KRAS, PKHD1, PMS2, POLE, SMAD4, TP53, TSHZ2, TSHZ3

Column: 41598_2020_74530_MOESM2_ESM.xlsx-Supplementary_Table_5-Unnamed_25
Caption: and found a five-nucleotide deletion shared by seven PDOs (Fig. 2 and Supplementary Table **S1**)  Supplementary file 2
Genes (160): ACAN, ACY3, ADGRL3, ADPGK, AFTPH, ANKS1B, APC, ARID2, ARSF, ATP2B3, BCL11B, BRAF, BRINP2, BSN, C17orf107, CACNG5, CDH13, CDIPT, CEP192, CMYA5, COL8A2, CRYBB2, DAPK1, DNAH10, DNAH5, DOCK10, E2F3, ELF3, ENTREP2, ESPNL, EXO1, FAM194C, FAM221B, FBXW7, FLG, FREM3, GAB1, GABRR1, GAS7, GASK1B, GDPD2, GHDC, GHSR, GOLGA2, GRIK2, GRIP1, HRH2, IGFN1, IGSF1, IGSF9B, ITGB6, KATNB1, KDSR, KIAA0232, KIAA2012, KIF20B, KLF5, KLHL13, KRAS, LAMA5, LGI2, LIG3, LIN9, LRP2, MACF1, MAN2A1, MAP2K3, MAP3K21, MED14, MEGF11, MKKS, MTMR10, MYH1, MYH8, MYO3A, NCOR2, NDUFV1, NFKBIZ, NIBAN1, NLRP10, NOS1, NPAS3, NPHS1, NTF3, NUP93, OPN4, OR10S1, OR4A16, OR4K14, OR7A5, OTOGL, PATL1, PAX3, PCDHA4, PCDHB10, PCDHB13, PCDHB2, PCDHGA12, PCDHGB6, PDE1C, PHACTR1, PIK3R6, PKHD1, PLA2G6, PLEKHG2, PNLIP, PODNL1, POP1, PPFIA2, PRSS12, PSG3, PTPN13, PYROXD2, QRICH1, RBM3, RHBDL3, RIT2, RNPEPL1, RTKN2, SACK1F, SCN11A, SERPINB7, SFMBT2, SGSM1, SLC16A11, SLC1A7, SLC2A6, SLC33A1, SLC37A4, SLC8A2, SLIT2, SUPT6H, TAF4, TBATA, TCHH, TF, TGM5, THBS2, TIE1, TNRC18, TP53, TRIM58, TRIM9, TRIP12, TSHZ3, USP17L7, USP29, UTRN, VWA5B2, WIPF3, WNK1, YTHDC2, ZC3H6, ZNF285, ZNF316, ZNF618, ZNF623, ZNF735, ZNF76, ZNF831

Column: 41598_2020_74530_MOESM2_ESM.xlsx-Supplementary_Table_6-Supplementary_Table_6_Mutual_exclusivity_of_genes_with_KRAS_mutations
Caption: and found a five-nucleotide deletion shared by seven PDOs (Fig. 2 and Supplementary Table **S1**)  Supplementary file 2
Genes (5): NLRP10, OR7A5, PKHD1, RNPEPL1, SUPT6H
